Paper: PMC7333371 (part 3 of 3)
Gene lists read by software from the paper's tables and supplementary files (Rummagene). Names were converted to human gene symbols, whatever the organism studied; row order is not kept.

Column: 13059_2020_1990_MOESM1_ESM.xlsx-Table_S42-Unnamed_11
Caption: the CellAge genes (p < 0.05, Fisher’s exact test with BH correction) (Additional file **1**)  Excel file containing Supplementary Tables S1-S48
Genes (16): AKR1B1 ATF7IP BLVRA BRCA1 EZH2 HSPA5 HSPB2 KCNJ12 LIMA1 MAGOH MAGOHB MCL1 NTN4 P3H1 SRC TACC3

Column: 13059_2020_1990_MOESM1_ESM.xlsx-Table_S44-Table_S44_siRNA_Z-scores_for_every_category_Genes_between_the_thick_horizontal_lines_are_top_CS_inhibitor_candidates
Caption: the CellAge genes (p < 0.05, Fisher’s exact test with BH correction) (Additional file **1**)  Excel file containing Supplementary Tables S1-S48
Genes (27): C9orf40 CAPRIN1 CBX7 CDC25A CDCA4 CENPW CKAP2 ELOA GTF3C4 HAUS4 HAUS8 HNRNPAB IMMT MCM7 MRPS9 MTHFD2 MYBL2 NEK2 NIPA2 NOA1 NUP153 NUSAP1 RMI1 SMC4 SPAG5 VRK1 WDR5

Column: 13059_2020_1990_MOESM1_ESM.xlsx-Table_S47-Unnamed_2
Caption: the CellAge genes (p < 0.05, Fisher’s exact test with BH correction) (Additional file **1**)  Excel file containing Supplementary Tables S1-S48
Genes (18): C9orf40 CDC25A CDCA4 CKAP2 ELOA GTF3C4 IMMT MCM7 MRPS9 MTHFD2 MYBL2 NEK2 NIPA2 NUP153 NUSAP1 SPAG5 VRK1 WDR5
